Paper: PMC5404312
Source: Rummagene, which extracts columns of genes from supplementary tables. Genes are given as human symbols even where the study used another organism, and not in the table's order.

Column: 12916_2017_846_MOESM1_ESM.docx-1-Gene
Caption: European Union-funded multicenter study (Action LADA) and a German Research Council study (DFG: SFB 5**1**)  Supplementary material. Table S1. Established SNPs for GRS. Table S2. Association of established T1D loci with LADA cases (P-value LADA vs BMDCS) and comparison to T1D cases (LADA vs. T1D P-value). Table S3. Association of established T1D loci with GADA+ only LADA cases (P-value LADA vs BMDCS) and comparison to T1D cases (LADA vs. T1D P-value). Table S4. Association of established T1D loci with GADA+,IA2A+ LADA cases and comparison to T1D cases using controls. Table S5. Association of established T2D loci with LADA cases (P-value LADA vs BMDCS) and comparison to T2D cases (LADA vs. T2D P-value). Table S6. Association of established T2D loci with GADA+ only LADA cases (P-value LADA vs BMDCS) and comparison to T2D cases (LADA vs. T2D P-value). Table S7. Association of established T2D loci with GADA+,IA2A+ LADA cases in comparison to association in T2D cases using controls. Supplementary Results. Follow-up analysis using WTCCC as an alternative control source. Table S8. Table of results for follow-up analysis using WTCCC as an alternative control source. Figure S1. Principle component analysis of LADA cases & controls. Figure S2. Quantile-quantile plot of pruned markers used for PCs for LADA cases and controls. Figure S3. Extended set of ROC plots including Non-HLA and HLA only GRS also tested in LADA vs T1D and GADA+ only LADA vs GADA+,IA2A+ LADA. Weighted genetic risk scores (GRS) for T1D GRS (black), T1D without HLA GRS (blue) , HLA only GRS (cyan), T2D GRS (red) and both T1D and T2D GRS (green) were calculated and tested in A) LADA cases and controls B) GADA+ only and controls C) GADA+,IA2A+ LADA and controls D) LADA and WTCCC T1D cases E) GADA+ only LADA and WTCCC T1D F) GADA+,IA2A+ LADA and WTCCC T1D. Supplemental Methods. More details on recruitment of LADA cases and genotyping methods. (DOCX 1592 kb)
Genes (77): THADA, WFS1, SPRY2, TLE1, VPS26A, MPHOSPH9, TNFAIP3, GRB14, MC4R, ADAMTS9, HNF1A, GIPR, GLIS3, PTPN2, HNF4A, CENPW, KLF14, DGKB, FTO, IRS1, ITGB7, CDKAL1, RASGRP1, CD69, TSPAN8, CCND2, CILP2, RNLS, TCF7L2, C2CD4A, IL7R, LPP, UBE2E2, PSMD6, JAZF1, TP53INP1, NOTCH2, DUSP8, HMG20A, KCNJ11, AP3S2, TMEM163, HNF1B, ZFAND6, DLK1, GCK, TLE4, ZBED3, COBL, CYP27B1, GCKR, BACH2, SLC30A8, KCNQ1, HLA-C, UBASH3A, RBMS1, KLHL42, ADCY5, ZMIZ1, PEPD, CDC123, CCR5, ARL15, ANKRD55, HMGA2, TMEM154, GCC1, ZFAND3, MTNR1B, ANK1, PROX1, AFF3, FAF1, PRKCQ, PRC1, BCL11A

Column: 12916_2017_846_MOESM1_ESM.docx-5-Locus; 12916_2017_846_MOESM1_ESM.docx-6-Locus; 12916_2017_846_MOESM1_ESM.docx-7-Locus
Genes (65): ZBED3, SLC30A8, HMGA2, C2CD4A, ZFAND3, KCNJ11, GLIS3, CDKAL1, MPHOSPH9, TSPAN8, KCNQ1, IRS1, PEPD, CDC123, RASGRP1, PROX1, AP3S2, VPS26A, TMEM163, MC4R, SRR, CCND2, TLE1, PRC1, GRB14, SPRY2, HNF1A, UBE2E2, ADCY5, WFS1, LPP, JAZF1, DGKB, TMEM154, ADAMTS9, TCF7L2, GIPR, ANK1, GCKR, KLF14, CILP2, TP53INP1, ARL15, FAF1, MTNR1B, RBMS1, ZMIZ1, DUSP8, TLE4, THADA, GCK, HMG20A, PSMD6, GCC1, FTO, NOTCH2, HNF4A, HNF1B, ZFAND6, GRK5, BCAR1, BCL11A, ANKRD55, KLHL42, PTPRD

Column: 12916_2017_846_MOESM1_ESM.docx-8-Locus
Genes (5): HLA-C, PTPN22, SH2B3, SMARCE1, INS
